Paper: PMC10311109
Gene lists read by software from the paper's tables and supplementary files (Rummagene). Names were converted to human gene symbols, whatever the organism studied; row order is not kept.

Column: mmc6.xlsx-Supplementary_Table_5-Features
Caption: Multimedia component 6
Genes (39): ACOT13, ADIPOR2, AGR2, ANKRD27, AP2A1, APMAP, ARSH, CADPS2, CIB2, COG1, COG5, DOCK11, DSE, FSAF1, GOLT1B, HBP1, INTS6L, KRTCAP3, LMTK2, LPCAT3, LYVE1, MARCHF9, MIF, MOB1A, NANP, NUMB, P2RY12, RECQL, S100G, SCN1B, SLC25A1, SLC44A5, SOCS7, TEX261, TRIM27, WASF2, WDR91, WFDC1, ZNF76

Column: mmc5.xlsx-Supplementary_Table_4-Features
Caption: Multimedia component 5
Genes (301): ACOT13, ADARB1, ADIPOR2, AEBP2, AGAP1, AGFG1, AGR2, AHDC1, ALDH5A1, ALYREF, AMZ2, ANAPC11, ANKRD27, ANO6, AP2A1, APBB2, APMAP, ARHGAP23, ARHGAP35, ARHGAP5, ARID1B, ARIH1, ARSH, ASAP3, ATG9A, ATP2B1, ATP2C2, ATP6V1C2, ATRIP, B3GNT7, B4GALT5, BATF2, BRI3BP, C1orf115, C1orf74, CAB39, CAB39L, CADPS2, CAVIN1, CBLL1, CCDC137, CCDC160, CCDC80, CCDC9B, CD40LG, CDK14, CDK19, CELSR1, CERK, CFAP119, CHDH, CIB2, CLCN6, CLIP3, CMTM4, COA6, COG1, COG5, COL8A1, COL8A2, COMMD5, CREBBP, CTDSP2, CTPS2, CYBRD1, CYREN, CYTH3, DALRD3, DCTN1, DCUN1D5, DDTL, DNPH1, DOCK11, DSE, DUS1L, ECI2, EGFL8, EIF2B4, ELK3, ELP6, EMP1, EOLA1, EOLA2, ERC1, ERICH5, ETV6, EXOC6B, FAM181A, FARS2, FASTKD3, FBXO24, FKBPL, FN3K, FN3KRP, FOXK1, FSAF1, FZD1, GALNT10, GAS1, GEMIN8, GIGYF2, GLCE, GMPPB, GOLT1B, GPAT4, GPATCH8, GPC1, GPR179, GPS1, GRAMD4, GTF2H2C, H6PD, HBP1, HEXD, HOXC8, ILF2, INO80C, INTS6L, IRF2BPL, ISG20, JPT1, JTB, KATNAL1, KIF1B, KLHDC9, KLHL14, KLHL22, KMT2E, KRTCAP3, LMO4, LMTK2, LPCAT3, LRP1, LRRC45, LRRC8E, LSMEM2, LSR, LUZP1, LYVE1, MANF, MAPK13, MAPRE1, MARCHF9, MBNL2, MED1, METTL1, MFAP4, MFN2, MFSD11, MIDEAS, MIF, MKS1, MOB1A, MON1A, MRPL12, MRPL14, MRPL55, MRPL58, MRPS7, MRS2, MSL3, MTCL2, MTOR, N4BP3, NANP, NAXE, NDRG3, NDUFAF8, NF1, NICN1, NIN, NME6, NOL4L, NPEPL1, NPY, NQO2, NT5C1B, NTPCR, NUMB, NYAP1, OGA, OGFOD3, OLFML3, P2RY12, P2RY14, P4HB, PARD3, PCNX1, PDS5B, PEAK1, PFN4, PI4K2A, PIR, PLA2R1, PLEKHM2, PLEKHM3, PLXNA1, POC1A, POPDC2, PPIL1, PPL, PPM1G, PPP3CA, PREB, PRELID1, PRICKLE2, PSMG4, PTPRD, PUF60, PYGB, QKI, QTGAL, RAB11FIP5, RABGEF1, RAI1, RALGAPB, RB1, RBMS1, RDH14, RECQL, REP15, RIN2, RNF8, RPL23, RWDD2A, S100G, SAMTOR, SASH1, SAYSD1, SCN1B, SCNN1A, SDF2L1, SELENOH, SERINC1, SH3BP2, SH3PXD2A, SHISA9, SIRT7, SLC25A1, SLC25A10, SLC37A4, SLC44A5, SLC6A12, SLURP1, SNRPA1, SOCS5, SOCS7, SPEN, SSH1, SSR4, STAB1, STAU1, SUFU, SUSD5, SVIL, SYNGR2, TAB2, TAF6L, TBCD, TEAD1, TEPSIN, TEX261, THAP7, THOP1, TIAM2, TIMM44, TIMM8A, TMEM119, TMEM17, TMEM177, TNFRSF4, TNS1, TPM4, TRAPPC2, TREX1, TRIM27, TRIM8, TRMT2A, TXNRD2, UACA, UBE2G2, USP48, VKORC1L1, VPS13D, VTA1, WASF2, WDR77, WDR91, WFDC1, WIPF2, WNK1, WNT9A, ZBTB4, ZFP36L1, ZKSCAN1, ZNF146, ZNF384, ZNF672, ZNF76, ZNHIT2, ZSCAN1
